Paper: PMC4682110
Gene lists read by software from the paper's tables and supplementary files (Rummagene). Names were converted to human gene symbols, whatever the organism studied; row order is not kept.

Column: ncomms10131-s12.xlsx-Sup_Data_11-Supplementary_Data_11_Somatic_mutations_identified_in_335_lung_adenocarcinomas
Caption: Supplementary Data 11Somatic mutations identified in 335 lung adenocarcinomas
Genes (21): KEAP1 ATF7IP ITIH5 MET TERT PTPRD ERBB2 MRC2 STK11 KRAS TP53 PIK3CA RHPN2 APC IQGAP3 LRP1B EGFR FLT1 GLI3 BRAF SMAD2

Column: ncomms10131-s17.xlsx-Sup_Data_16-Unnamed_2
Caption: Supplementary Data 16Gene-gene fusion events supported by both whole genome and transcriptome sequencing data
Genes (14): FGFR2 WWP1 MECOM COMMD2 APOL1 ZBTB40 ADNP2 VPS37A USP32 VPS45 TMC6 EML4 CDC42 EIF4A2

Column: ncomms10131-s17.xlsx-Sup_Data_16-Unnamed_4
Caption: Supplementary Data 16Gene-gene fusion events supported by both whole genome and transcriptome sequencing data
Genes (14): SHTN1 PARD6G CPB1 ALK SLC9A9 CHEK2 IQGAP3 PTK2B KALRN MRPS21 EPB41 CENPS-CORT MIIP ATP6V1C1

Column: ncomms10131-s16.xlsx-Sup_Data_15-Unnamed_2
Caption: Supplementary Data 15Genomic arrangements identified through whole genome sequencing from 24 pairs of primary lung adenocarcinomas and corresponding metastases
Genes (1149): NEMF CACNA2D3 NPDC1 CTDSPL GNPTG RAPGEF5 SNX29 CNTN4 SPANXN3 CEBPG BIRC3 JHY NRXN3 SYT13 ASCC3 CBLB FOXJ3 ZNF529 MOB3B MMD JARID2 GLG1 SYNJ1 SAMD4A NXN TPRG1 PTCHD4 DUSP22 SIPA1L3 STIM1 NRG1 PRR5-ARHGAP8 DNAJC16 ZNF808 GPHN OCA2 ANK3 CYP4B1 ZNF223 USP3 IFT57 CAMSAP3 RALYL FLAD1 LRRC8B TM2D1 MYBL1 KLHL1 LPP GLRA1 CCR3 CNR2 NLGN4Y GOLT1A NDUFA9 LRRK2 NIN LYSMD1 LRRC8D PARD3 CLEC16A CDKL1 AP3M1 PIK3CB ABO MAGED1 CFAP141 BRIP1 MID1 MAU2 PRPF31 ARID3B C3orf70 TOM1L2 EXD1 ARHGEF3 GREM2 TAFA1 HS3ST4 SPATA16 CNKSR3 MAGI1 MSI2 RCAN3 EPC2 SLC2A12 SORCS1 VPS8 KCNIP4 MTUS2 TP73 LSAMP STXBP5L DCC OTOP1 MRPL4 CACNA1A PDZRN4 TLL2 BUD31 KPNA4 CATSPER4 CLMN DOCK5 NFIA SGIP1 SLC14A2 DNAH12 IQGAP3 USP24 MIMS2 OSBPL3 MARK2 PTPRK ASAP1 SOS2 CPNE4 KCNA2 CD109 ITSN2 KLK5 SETD5 PEX5L HAUS8 DNAH1 DMBT1 TRAM2 PTPRD CAMKMT WDR47 KIAA1217 ZBTB20 SPTBN4 CHSY3 TENM4 HSD17B12 GRIA4 CDC5L UBA3 CCAR1 KIF15 SYN3 SBF2 LMO7 AKAP8L SLC18A2 LARP1B BAZ2B PRKG1 CCDC73 TBC1D5 ZFPM2 KCNG3 PATJ FGF12 EPHB1 PPIG ITK BTRC DNAH9 MUC16 TVP23A NDUFAF2 HSD17B14 UPK1B CDC42 ARHGAP26 MAP3K5 NMNAT1 CDH8 UGGT1 PDGFRB SPSB4 SLC22A12 PLXNA2 NWD1 WWP1 BRD7 FGFR2 SLC10A1 MORC1 SGO2 PITPNC1 ATP11A GNA15 SRP54 ANKRD36 MAPRE2 AVPI1 EXOC4 HAO2 C11orf65 CATSPERD ZNF565 DAPK2 CLIC5 STK33 CAV1 ADAP1 CDA SYCP2 KCNJ6 GPC5 EYA3 CEP350 THSD4 ITFG1 MAP3K2 PRSS33 VWA1 ADORA3 RALGAPA1 ZDHHC22 ATXN2 GJD3 ZBTB40 LAMA1 KCNA6 CDC20B ABCA13 SLC1A4 TMLHE ABHD6 KCNMA1 MIPEP CNGB3 FXR1 CNTN3 SORBS1 OBSCN CDH18 ZNF557 MBOAT1 UNC5C SIDT1 CFAP251 TP53 PHYH CLASP2 USP32 TMEM45B ULK4 RAI14 CHEK2 PCBD2 VPS45 PEX16 NEK9 ANKRD11 NLRP12 PTPRR RNF207 COL6A1 SHANK1 OMA1 GDF3 AGAP1 MZT1 TF TMEM267 FBXO42 USP9X FOXP1 PPP2R5E SHISA5 GPC6 PLXDC2 CYP7A1 WWC3 RASIP1 L3MBTL4 HMBOX1 LRBA JAK1 ARHGAP1 ST18 PTPRN2 EIF4A2 SH3BGR NOL9 PDZRN3 RIT1 SH3PXD2A DGKZ OGFOD3 FIGN CDH4 PPL SYNC EBF1 PLEKHA2 PLD5 PHACTR1 DPYS SLC24A3 TRMT2B SLC26A7 TAF3 KIAA0825 OBI1 WDFY4 SPRN AGR3 MYO7A ZNF609 SKI BSND CLVS1 SLC2A9 SLC19A2 DAAM1 KCNH1 PHACTR4 EAF2 PER3 UCK2 IKZF2 EMX1 WDPCP OR8U8 TCEA1 GABRG3 NEBL BLM KDM4C STAM2 DMC1 EFHC1 SMCHD1 MACROD2 IQCK ATP6V1H PRKCA C5orf34 CSMD2 HIKESHI DST SLC35A3 GRIP1 SLC25A26 MTMR9 C9orf40 NDUFAF5 FCGBP MFN1 CCDC66 PARP11 VAX2 TAF7 SYNJ2 CNTN5 WIPF2 KDM2B LRP5 MSRA UBXN7 E2F5 MORF4L1 SF3A3 CTNNBL1 PCOLCE2 ERCC2 SMARCC1 MIB1 ERI1 NELL1 ACAA1 ZBBX RYR3 RBM34 LOC389831 DNMT3A CKAP2L NPAS3 SSBP3 NOD2 ACTN1 PPFIA2 NSD1 RTF2 LRRC7 CMIP TSPAN5 PREX1 DDAH1 HMGCS1 DMD FERRY3 CADM2 NCAN ASTN2 SLC22A1 DROSHA ACSM5 AK8 CD200R1L FKBP1B GRM7 LILRA3 MRPS31 ASS1 FRMD4B COL4A6 ATP2B4 NHSL3 SNU13 ATP6V0D2 PLEKHA6 SZT2 CLEC1A TOGARAM2 EIF4A3 MRTFA NTSR1 MYH15 MTHFD1L C12orf56 TMEM79 TIMELESS LCORL SCAF11 CD86 TMPRSS13 THRAP3 ST6GALNAC3 FHOD3 LRRC8C OTUB2 PPM1A WAPL GSTCD SFRP1 ERBB4 KIF21A KCNN3 PIGZ KNDC1 TBX4 SERPING1 LETM2 SMAD2 HNF1B PPP1R12B ICE1 MAD1L1 ARMC8 SPOCK1 ZNF362 PCSK9 SULT2B1 PKHD1L1 TMEM53 CYFIP1 AUH NIBAN1 TRIM9 NTRK2 C1QTNF4 CPEB1 GOLGA4 PPIL3 ARHGAP22 GPR143 GPR153 MROH9 OR2L13 ALG5 CFAP298 KCNK10 SLC38A10 SLC35F3 ZBTB8A ZNF251 IGSF11 HTR4 HLTF MACF1 WDR25 CSNK1G1 VTI1A ZNF423 CREBRF ATAD3B CAMTA1 GNG12 PRPF39 ZXDA SH3TC1 ABCC9 BAZ1A DIAPH3 TSPAN14 NSG1 RIMS2 PTPN14 TDRD12 TFDP2 RBMS1 PIK3C2G PROC RGS5 TMCC3 SPTB ADAMTS20 EIF4G3 NF2 TBC1D22A SUGCT ARL6IP1 SFTPB RBMS3 WDR20 USH2A TOX2 ROBO2 LYST RALGAPA2 MTMR7 CLDN16 ATP9B PXDNL ABCA7 SENP7 RUVBL1 JAM2 ZNF469 LMTK3 PTPN13 PTH CEP164 SRGAP3 CCSAP RASGRP4 FXYD5 GCNT2 CALCR DOCK4 DGKH SYNE2 PGR ZNF678 ARID4A SLC16A9 CADPS STK3 TDRD5 MDGA2 CYB5A UQCC1 SYT1 FHAD1 EPHA6 ROBO1 DLG2 ENSA KMT2C LGR6 FBXW7 PEX14 ARID2 PTPN12 ANKRD13A AGBL4 DEAF1 RELB PLEKHG4B PTCHD3 BANK1 MAP2K4 CCDC40 RRM2B FEZ1 ORC5 GALNT13 NUP107 MPZL1 ATRNL1 MCPH1 RPRD2 RIPOR3 PDE4B RPAP2 MAGI2 MYO5A TOB1 WWP2 FCHSD2 MLC1 TMPO PTPRQ PGPEP1L LRIG1 KIF26B TCEA2 TLE2 USP30 GABBR2 SEC14L5 SCEL FRMD4A RNF17 CEP95 CADPS2 TMEM41B WDR70 TMEM135 NRP2 ERC1 DNAH8 FBXO10 NKAIN2 ALG9 PUM1 SPIDR XPO4 MARCHF1 CCDC57 SDHB SFXN1 BBS1 PARP14 DDI2 ERN1 GTF2B ADGRB3 ANKRD30BL SH3RF2 SPAG17 CNTNAP2 ITIH6 ENPP2 ADNP2 SORCS2 SLC4A4 ARMH4 ABLIM3 CREB5 SAFB CCDC171 HNRNPUL1 FRMD5 IPCEF1 EVI5L IMMP2L EPB41 DUS3L SLC9B1 CEP170 PPARA LAMA2 BBX SDK2 FOXRED1 RAVER2 SNTG1 BSN SLC9A9 SEMA3C C11orf71 USP49 EED GSN MB21D2 CCNY UBR4 DIP2B CLCN6 ANXA9 PARD3B PIWIL2 LRMDA INPP5B PAFAH1B1 PAIP1 ARHGEF18 WNK1 SLC44A5 BCAR3 MYO3A IQCB1 CRTC3 FNDC3B RILPL2 ATP8A2 DAAM2 GLI3 PTPN5 EIF2B3 BCL10 MTERF2 IFT122 EYA4 EPHA3 RAB11FIP3 DPT MAML1 TLCD2 UNK ATAD3A RERE MYO1E STAC PDPN PODN PARN CCDC61 MAP7 TRPM7 FADS6 FUT8 DCUN1D5 EPDR1 SYT16 CTDNEP1 MUC12 TMEM132C PTPRG TTC28 P3H2 PKP2 MCUB NOSIP MYO5B SLC35E2B CDH13 GAL3ST4 EPB41L4A MYO18A CNOT4 LNPK SLCO6A1 LRRC39 ZC3H14 SYTL2 SLC6A12 ACTL8 CSMD3 GNG2 IRAG1 ZNF148 EPHA8 TMEM266 LRP6 FSTL5 SMG1 NECAB1 SYT9 C9 MYO10 CCDC71 TTLL10 DIAPH2 BCKDHA IL1RAPL1 GABPB2 RBMS2 GADL1 CYP7B1 FGD6 ELAVL4 TOP2A BORCS5 PTPRM GGH VPS16 ADAMTS3 NUP210L ADARB2 TMEM87B NMNAT2 XPNPEP2 MMEL1 IL40 MCCC2 ERCC4 ITGAM CPB1 CHMP2B NCOR2 PAK2 PRKCH SLC6A6 PSMC1 SIAH3 PDXDC1 FBP2 ZSWIM5 ENAH NLGN1 PRIM2 NEXN GNG4 RIT2 HIVEP3 PALMD LCA5 IL26 COLGALT2 SLC30A9 NUDT14 FHIT MTFMT ST6GALNAC5 WIF1 MASTL CAMK1D STXBP4 RBL2 ULK1 CPLANE1 DPYSL3 IGLL5 MEAF6 CRTC1 KSR2 ARIH1 B4GALT4 NLRP11 GXYLT1 TEKT5 ALKAL1 MAP3K13 NRDC LHFPL6 FBRSL1 SPATA21 TRIO DOK6 GAB2 CRACR2A LRRC40 YWHAZ NAV2 FCHO2 DNAJA2 ARMC9 GCSH DDX50 ZMPSTE24 SBNO2 DIP2C DPP10 CHD6 PHF20 ATL2 REDIC1 PDGFD SON TOX ARHGAP28 PIGN KCNAB1 PLEKHG5 GBP3 NUP160 TMEM156 IFT80 MIA2 BCL6B GCOM1 PRDM15 ADAMTS16 IL1RAP FAF1 ANXA10 CPNE2 ADGRD1 LPIN3 SORCS3 CYP20A1 DHRS4L2 UBASH3B GRM5 CIB2 KIF1B FANCD2OS CMC1 KLHL7 SLC26A4 SIX4 EHBP1 LGALS7 NPLOC4 GRIN2B TAB1 HP1BP3 CADM1 COPB1 RBL1 TRHDE ZNF521 IPMK SLC2A13 ZFP36L1 CPXM2 C1R INPP4B ZNF652 NEK11 MITF RAB31 CARD11 CHD8 ZNF282 TMEM132B MEGF11 F13B EML1 RTL4 JPH1 CILK1 SHC2 GPR158 POLR3C TMEM132D ABCA8 KIF3C ETNK2 SLC25A16 TXNRD1 CIMAP2 COL26A1 TMEM116 SPAG16 LDHC ATE1 ANO4 POLR2G FLT1 PIBF1 DACH2 DPYD STAU2 GLDC ARHGAP42 OTOGL PHF21A PACRG TMC5 EPHB2 EPC1 WWOX BUB1B EZH2 RASGEF1C RASA3 PAQR5 TBC1D9B TANC2 SNTG2 CNST HK1 GLI4 DDR2 ELMOD1 GLRA3 TANGO6 CNOT6 LEPR IL21R ZFAND2A LUZP2 TENM1 MCAT IKBKB GOLIM4 ERC2 TRERF1 RAB6A PNLIPRP1 BICC1 TMX4 MAPK4 MXI1 ALK NAALADL2 SLC8A1 SCN11A TLCD4 LRRIQ3 RAD54L2 CRBN MYH10 RIC8B OSBPL8 MICAL2 HS6ST3 NDEL1 TTC34 EXOSC10 RSPRY1 GRM3 COL24A1 GRID1 BCOR KIRREL1 GMEB2 SH3KBP1 DNAJC1 TNKS DCTN1 RYR2 EXD3 ANKRD12 TNIK BAG4 GPR139 FGF2 GNB1 BCAS3 VEGFC ARHGEF4 HPSE2 ME3 RIN2 RNF220 CBL KANK4 DRC8 ARID5B DCLK1 KALRN TSPAN32 PLS1 PCSK2 MSH4 KTN1 OAS3 MOB2 ADK PTK2B RNF38 FANK1 PRMT8 SHTN1 PACS1 CATSPERE TIAM1 FOXN3 COL25A1 MYLK CRPPA HECTD4 PHF20L1 PRADC1 STAG1 CD247 NKAIN3 GLT1D1 BRME1 VPS37A PRF1 ANO3 BMPR1B SCMH1 RMDN1 MAP2K6 NRG3 NBPF9 ZFAT NREP OPA1 PGD VGLL4 NIPBL ASIC2 SNTB1 BTNL3 NEGR1 SNRPD3 PCDHB4 CBFA2T3 DEMA1 P2RY2 THADA TMTC2 DNAH6 RYK TRIM29 PLPBP ARHGEF28 OLFM3 MYO3B FAM186A ABTB2 ELAVL2 NINJ2 SH3RF3 VAV3 NALCN STK32A R3HDM2 CACNB2 DNAJB4 RAB37 GPR155 BTBD9 SETD2 PLPP3 AGAP2 ATF7 RBFOX1 CACNG4 GPAT4 ST3GAL3 LYRM2 ITPR2 DDX42 MICU1 RBM6 CDH17 EHHADH ITPR1 CDIN1 SET GLIS3 PLEKHA5 TLN2 ATP6V0A4 ITGAE VPS33A CIITA ADCY9 PFKFB3 AFG2A RGS6 UGT2B10 ANKFN1 IGF1 NOS1AP H1-4 RNF111 MAST2 TACC1 PHACTR3 P2RX2 COL23A1 TEKT1 MYOF ATP13A5 CCNL2 NCKAP5 NSMAF CCDC102B SPAG9 GRTP1 MSRB3 PIAS1 NAV1

Column: ncomms10131-s16.xlsx-Sup_Data_15-Unnamed_7
Caption: Supplementary Data 15Genomic arrangements identified through whole genome sequencing from 24 pairs of primary lung adenocarcinomas and corresponding metastases
Genes (1520): MTUS1 PBX3 GALNT10 HIVEP3 LRIG1 TRPC1 NEXN KLHL7 ACER1 PROS1 BCAP29 ATP11A GRIP1 SPICE1 GCC2 SH3PXD2A APBA2 NKD2 GAN GCOM1 ODAD4 EXOC4 CBL GRIA4 PTGER3 ITGAE CREB3L3 LILRA3 EPHB1 APAF1 SLC39A11 EIF3A ENPP3 SPAG17 MBD5 WDR37 UCHL3 MRTFA HSDL2 CBLB BUB1B VPS11 USP3 IGF2BP2 ZNF814 LINGO2 RCOR3 PNKP LOC389831 CLCN6 RIDA COA1 HK1 ERC1 CAMK1D PCMTD1 ZNF823 PTK2B ASB14 FLT4 ERICH5 CEP128 MORC1 ELAPOR2 SLC26A4 CCNT2 EZH2 PRDM15 ABO NECAB1 CFAP74 WIF1 BPTF MDN1 NBEAL1 ERCC6L2 CARF LRRC40 MUC16 NAV1 SHANK1 SCN3B FMN2 ADCY5 SLC1A5 CTDSPL2 ARK2N EPC1 OR5AK2 CDA ADARB2 SLC7A9 DAB1 RARB ITIH3 TMEM156 LYN NSD2 KCNH7 COL4A6 AURKA KIF16B BORA MYO7A KCNQ5 ZNF423 TEX11 SGO2 STOM MARVELD2 NTRK2 EVPLL CNOT2 RFX8 MAP3K2 CLIC5 GAP43 EGLN1 FOXN3 CCAR1 PLEKHG1 LIPH HSD17B14 NCEH1 KLHL33 ENTHD1 GNA15 SERPINB11 GPAT4 CREM SLC2A13 ENAH VOPP1 APBB2 MAP4K5 PKIA NSMAF ORC5 ERC2 SCN7A LRRC42 RIMS2 TRAPPC9 MYO18A HECA DZIP3 ACTR3 CMIP PCCB PRELID2 EPB41L4B UGGT1 SHROOM2 RPS6KB1 TNKS LAMA5 TEC TRAPPC8 DNAH9 SCN1A KIAA1549L UBR5 PLXNA4 TARBP1 SPATS2L GHSR DEMA1 CAMSAP3 RRP7A SHTN1 USP10 SHANK2 EPHB2 LNPK NKD1 FOCAD ABCG2 FBXW7 HELZ CA10 ATXN7L1 NRXN1 SCAMP1 NLRP12 FADS6 TRIM7 PXDNL EPC2 CABP1 ST6GALNAC3 IFT80 TVP23A SMARCC1 RBM6 RIC8B CCDC57 CSMD1 MYO3B PRSS37 CCDC171 DIP2C TAOK3 ZNF557 MIPEP PPP1R7 PPL GREB1L TTC27 CLIP2 REPS2 TLE2 SYT1 GDPD1 SUGCT ADAMTS12 CYP4F3 AFG2A ARHGAP12 TMC6 RAI1 MAP3K5 TARM1 GNG2 SH3TC2 PTPRD ADRA1A ERGIC1 NECTIN3 MDGA2 DLG1 L3MBTL4 EML1 ABCA7 NKAIN2 SUPT6H EXOC5 CKAP2L WWTR1 SGIP1 PITPNC1 MSH6 CAPN2 GRID1 RAB31 CNOT6L DISP1 SAMD4A GALM ARHGEF28 SPSB4 DOCK8 PLAT SH3TC1 NUP155 CTNNAL1 SORCS2 GIGYF2 NAALADL2 MAP7 CHP2 IL10RB TNRC6A HSPBAP1 BSN ELP4 CA2 METTL2B PLEKHG5 GPR139 PRR5-ARHGAP8 AK9 DPYS DCC BCAR3 SETD5 RUVBL1 SMR3B HMGCS1 LDLR SYN3 KANK1 TMEM192 INTS3 CEBPG PDS5A SPOCK1 CCNY NPAS3 SPOCK3 MED1 SLCO4A1 CFAP299 SCN2A CRIM1 SNRPD3 EGFL6 CUX1 ADGRB3 PTPN14 CEP85L SLC22A2 USP4 NCOA3 ATP8A2 DERL1 FAT2 GABRB1 CPQ CNPY1 ATP6V0D2 FAM20A DNAH12 ST3GAL6 NKAIN3 ARHGAP42 CYP7B1 STAG1 DROSHA FIGN ZNF536 NF2 MNAT1 LSAMP HYDIN EOGT NECTIN2 ZNF155 GPC5 ZNF711 TOMM20L RCBTB1 C1QL3 SPIDR UBR3 RAD54L2 PACRG ASB15 MOCOS TENM1 BUD31 PIK3CA EPHA6 COP1 CCDC141 KHDRBS3 SNCAIP SENP7 SIRT4 IRAK2 NOD2 FBP2 MPDZ TEAD1 DCLRE1C ATP13A4 STAU2 UVRAG MYOM2 ADGRV1 ADAMTS3 EED GOLGA7 PIBF1 CCSER1 ARMCX4 OGFOD3 PPEF2 TIAM1 DOK6 BCAS1 LETM2 PTPN13 PKD2L1 PARK7 DENND1A RAB37 GULP1 POFUT2 SMURF1 AOAH ASTN2 NOSIP RADX MPZL1 PCDH7 PACSIN2 TTC13 TRPV1 STXBP5L PIGN SPATA21 PCSK2 NRDC CACNA1A MAD1L1 ARL6IP1 DGCR2 PLEKHA2 NDUFAF2 HAUS6 IPMK SH3YL1 JAKMIP2 GMDS PRKG1 MEGF10 AHNAK MB21D2 SOX5 SPG7 LRRC7 SYTL3 LAMA1 RPRD2 MCUB RPS6KA6 CFAP97 GSS ANO5 ATP6V1H XRCC5 CACNB2 HNRNPC CABCOCO1 MYO5C FHOD3 TXLNG MAST2 SHISA5 VPS37A SAXO1 RAPGEF6 TCERG1 PHF20L1 CNR2 SAFB PACC1 ATRNL1 NUP210 AGAP1 HIRA TMEM41B BOP1 CPNE4 ASIC2 VPS8 COL22A1 SHCBP1 RPAP2 TCF12 FAT3 XRCC2 AVPI1 PAK1 SULT2B1 ABCA10 DDAH1 PIK3CB CD44 GLIS3 CPXM2 SNAP91 C3orf70 GCNT2 PDE7A ZNF707 B4GALT4 FSHR TBXAS1 JAKMIP1 DACH2 UGDH ISM1 KIF6 RANBP2 FBXL13 CSNK1E SYNDIG1 POLQ ZFHX4 MREG POLR3C SPTLC2 TRAF6 GATB WDHD1 GPR155 CADPS MITF PCSK5 RALGAPA2 GAL3ST4 FIG4 GRM7 SEMA3E WDR70 CCDC149 ABCC4 CDH8 OBSCN WNK1 CSN1S1 SEC61G HMBOX1 TLDC2 CADM1 SLC5A8 PTPRG UBE2V2 SIPA1L3 NREP CMTM4 COL6A1 CSMD3 HMGXB3 RBM27 UQCC1 ABCA13 ALG9 MAP2K6 PAQR5 SELENBP1 ANTXR1 CCDC170 HLTF ACCS UNKL EIF2AK1 NFIA ZNF568 KCNH8 KPNA1 RYR2 FARP1 SKAP1 ABHD6 SPANXN3 GSR KALRN DUSP22 DDR2 SAMHD1 TXNRD1 EYA3 DUS3L EIF2B3 IGLL5 MYO10 RELN GOLIM4 MKNK2 MYLK4 JARID2 SDHA ASCC3 AGAP2 MLC1 MAP2K1 CNBD1 TMTC2 MED13L NME8 CEP112 CNTN4 BMPR1A PTCHD3 MYO5B TMCC3 ITGAM DNAJC10 LPAR1 TSPAN5 GRAP2 VGLL4 TSPAN7 GTF2H5 MACROD2 NBEA MKX HDAC9 RGPD1 CDC5L TAF7 VCF1 PDIA6 SGK1 RFX7 RERE FAM135B NRG1 AKT3 CRPPA PDE11A SYCP1 MSRB3 RBMS3 SLC25A26 DLG2 DNMT1 UBA3 TNNT3 SRP54 TMPRSS13 MLPH CLYBL KMT2C AKAP8 DBH MTMR9 PCYOX1L ADCY3 KAT6A P2RX2 TMEM87B ATG13 KCNMB2 SYTL2 IQCB1 VEGFC ZFAND3 PDE6G ATP11B MYO9A POLR2J2 FAM110D DOCK2 NEK11 ATP6V0E1 UNC5D AMBRA1 CREB5 KCNB2 PDCD6 CPE BRI3BP ITIH6 ARMC8 HSPA12A IFT38 AFG1L MID1 HDX SLC8A1 HIKESHI MORF4L1 SUPT16H PAPSS2 HEATR5A SMAD9 PAM MME GALNTL6 YEATS2 MROH8 MOB3B RASA3 CEACAM3 FAM149B1 ATXN2 SLC39A14 CYFIP1 CDC16 FHIT CNTN3 NUP160 RPS6KA1 EDIL3 DNAJC1 ZNF398 DGKB KLHL29 LDLRAD3 FRMD4A MAGI2 TMCC1 SORCS3 ELAVL4 SHISA9 PTPN1 WDR88 PPFIBP2 FUT8 JADE1 DAAM2 KCNK13 F13B ARHGAP15 OIP5 CYYR1 TTLL9 TRABD2A PLEKHM3 COLGALT2 TMX4 ALG5 CS VPS41 GKAP1 OTX2 CFAP141 HELB ZNF532 SMAD4 RNF32 RNLS NCAM1 SPON1 DCAF12 EYA2 DENND2B LPP IP6K1 PAK2 ARL14EP BAG4 DRC3 SYNE2 FAM184A RFC1 CD86 DPYSL2 THRB BBS1 WDR25 DCBLD2 STX3 DMPK OR8U8 TRIQK ZNF428 LCORL EPB41L4A TTC34 GALNT9 SKI CCND3 TRIM35 FCGBP ANK1 PARD3 GRIN2B E2F5 PHACTR3 OXR1 ARHGAP28 KCNJ6 PKHD1L1 CTDSP2 DPP6 POLR3B THSD7B NXNL2 CTNNBL1 ZNF267 SRGAP1 WAPL NEMF HS3ST4 ARMC1 KIAA1328 RCAN1 BLM CCDC152 DCLK1 PLS1 SGCD MARCHF1 EBF1 PARN STAM2 ZNF879 MTHFD1L SBSPON METTL25 SYT16 AXDND1 TTC21B SYBU ZNF519 RTN1 PLD1 FGFR2 CPEB1 PTGR1 BTRC LRMDA RHBDL3 DAAM1 FAM186A EFCAB5 SF3A3 PARD6B MKNK1 RHOA TMEM45A ABTB3 AGBL4 ZNF561 RIT2 CADM2 SFTPB SLC2A9 GRTP1 NRG3 PRKAG2 TEKTL1 GPM6A RBFOX3 RNF185 NLGN4X ZNF282 CDHR2 MAP3K3 PKHD1 MCPH1 VRK2 JAZF1 WWOX NR6A1 TARS2 USP9X TMPRSS6 ANGPTL4 ATL3 EEF1AKMT3 EAF2 TENM2 TRDN ZFAT SH3RF2 PTPRT H6PD USP30 NEK9 TACC2 YPEL2 PCBD2 ZNF521 TMEM132D CDKAL1 ADCY2 HECTD4 USP14 UNC13B VPS13A DPYD FIRRM ZNF469 VPS16 ANKRD55 CAMKMT NPDC1 RIT1 AGBL3 GABRG3 ERN1 ACAP2 JMY RABGAP1L SIK2 SRPX2 TRIP13 TANC2 CYB5A CGRRF1 TBC1D22A GLI3 OSMR ARHGAP44 ARHGAP31 TMEM63C RYBP CDH12 GSTCD JPH1 KIF3C CTNNA3 DGKH TPRG1 CDKL1 WDFY3 CHSY3 GABBR2 PRIM2 PHF20 TMEM266 TLN2 PDE4D STPG4 C2orf42 EPB41L2 TBC1D12 ASAP1 RABL3 ZNF407 COG6 IL1RAP SAV1 THSD4 SYDE2 ROR1 LTO1 CCDC13 APOL1 SCFD2 CDC14B PRKCA KSR1 LAMA2 SORD PMVK SCML4 BBX EDA ELOVL5 MSI2 PIK3C2G ITFG1 LTBP1 CEMIP CNTN6 EXOC6B CHD8 OSTF1 IMMP2L SLC7A10 ADAM18 CHD6 SLC2A12 UBE2D2 PLCE1 LRRTM4 NSG1 ADAM9 CMC1 RNH1 SERPINB6 GALNT17 ATP9B MAP4K4 NLGN1 ABCA8 COL5A1 FXYD5 GNG4 SMURF2 PRKN CLMP PPFIA2 ACVR1C ZNF277 MXI1 KLK5 ANXA10 SPG11 MIER3 LIN7A HS6ST3 SCN10A MICU1 MICAL3 NPC1 PHF21A LYRM2 PPIL3 SYT9 BAZ1A SYNJ2 LSM14A ALK HPSE2 TUSC3 MTUS2 CHAF1B PCNX4 KCNG3 EVA1C TRPC6 GTF2E2 AFF3 U2SURP KIF13A ITGA6 LUZP2 SH3KBP1 RALYL SNX31 TASP1 MRPS31 SLC47A1 MUC12 SHROOM3 FXR1 CLDN16 RTL4 SRPK2 METTL24 TCF24 GIPC2 DEPTOR KCNT2 PRKACB SUPT3H CD109 CEP63 SPATA16 BMS1 FOXO3 STAG2 DRC8 EPB41L3 CALCR CDK15 AUH TTC1 SLC9C1 SNX14 LRFN5 IGF1 OR2V2 ENOX1 MEF2D IL1RAPL1 ZNF114 ACP3 GLRA2 WWP2 COL25A1 DMD COL4A3 COX7B2 MYH15 EPB41 NMNAT2 TOGARAM2 DDX50 FOXP1 ZNF704 EIF2AK3 STK10 DNAH14 GHRH SMYD3 SEC23A DNAH6 NALCN FBXO36 PACS1 PTK2 RAP1GAP2 TSGA10 MED12L SNTG1 RXFP2 TDRD12 MPP2 LRBA FAM120A TSG101 OPA1 SLC38A10 KLHL6 SBNO2 SLC30A6 PLXDC2 MRNIP ADGRD1 TDP1 TSHZ2 ZRANB3 PKNOX1 POGLUT1 RBMS2 ZFHX3 EXD3 MYCT1 SNX20 PLEKHA5 ELAVL2 TEX2 XPNPEP2 ARHGAP23 POLK ARHGEF18 ZNF678 RRM2B PTPRN2 EGFLAM SGSM1 FBLN2 PCDH11X CELSR1 IFT122 BMPR1B LRRK1 PPM1H GOLM2 NCAM2 DDX10 NDUFA9 CPEB3 CEP95 CCDC66 FBXO42 BABAM2 ABR FYB1 CSNK1G1 BICD1 SH3RF3 KLHDC1 MACROD1 ADAMTS17 CCNYL1 ERI1 NLGN4Y CRBN KIF27 STK32A TEX101 FRYL IL5RA KANK4 NFAT5 NRCAM THADA CHD7 NUDCD3 TBK1 IKZF2 BSND VEPH1 HNF1B RFTN2 STRN3 ANXA13 HSD17B12 GIN1 FUT9 PRODH2 PDE4DIP COG5 SLC9A9 CPAMD8 TAF8 CNTN5 SLC28A1 MLLT3 TNIK BICDL1 BICC1 CARMIL1 CAMTA1 KCTD21 EDC3 SLC1A4 CDH2 SNTG2 MAPRE2 TRPS1 MIPOL1 EMILIN2 AKAP3 CNOT1 VSTM5 TLL2 FBXO10 MCF2L2 TRPM3 GPX7 CLEC16A CAP2 AREL1 SEC31B EYS BRD7 FTO KIRREL1 EFCAB13 WNK2 CACNB1 VMP1 SIDT1 NPTXR CTNND2 DMBT1 COPG2 IGSF11 UEVLD PIK3C3 SEMA3C TMEM132C ZSCAN18 TXNRD2 TJP2 FARS2 SASS6 ABTB2 VDR ZNF622 F8 SLC22A1 ITPR2 DNAJC18 ADAP1 BIN2 ATR SPINT2 CERT1 PRKAR1B ST3GAL4 C1R ARF6 NFE2L3 ZNRF1 ELOVL2 ANKIB1 COMMD7 CATSPER4 HERC1 TP53INP1 PRKCB NOL10 APOBEC3D SASH1 MTHFD2L ARHGAP26 FPR2 ANKRD33B PSMA8 TM9SF4 CFTR LRRIQ3 NAV2 CYLD SLIT3 FRAS1 RASGEF1C NEGR1 UGT2B10 CNTNAP2 ADK AFF1 EIF2B5 SESTD1 NMT1 RBMS1 GNA12 KIAA0825 ULK4 DPYSL3 ANKAR NSUN7 FLNB EML4 AK8 SRFBP1 ATP13A5 PTPRQ PHC2 PIK3R1 XKR4 STK4 ORC4 USP32 DNAH10 NASP CARD6 XPO4 BRWD1 COL28A1 FSTL5 KNDC1 FSD1L PDE4B ATP6V1C1 CDKL5 ELMOD2 DIAPH2 ISYNA1 UNC79 SYNC GLRA3 HOMER2 NBPF9 DUXA HHIPL1 RHPN2 SLC6A12 PDILT CTDNEP1 PARD3B TRIT1 CALD1 GADL1 CNIH1 MYOF TAF4B PRDM16 UTP18 STAC CASK SCN11A MIIP RBM25 ATXN3 UMOD ANKRD30BL FBXL2 BTNL8 EYA4 AKAP8L ARMH4 MAGI1 STK17A DHX57 SQSTM1 ABCC5 KAZN ROBO1 SLC44A5 DOCK10 PTPDC1 RANBP17 KDM4C UBAP1 CYP20A1 PDHX AK3 BCAS3 LRP6 ATCAY MCCC2 ROBO2 CSGALNACT1 DOCK4 PPP2R5E WDR45 SAMD4B KCNH5 GPHN TRPM6 FCHO1 COL14A1 RIPOR2 MECOM ASS1 PKD1L2 REEP6 CACNA2D3 CHRM2 RELB CHFR GALNT13 WRAP53 KCNQ2 TAFA2 RYK BTBD9 GALNT5 CDIN1 UNG GABPB2 SMCHD1 RBFOX1 OBI1 SPRY4 RIPOR3 MYLK3 EHBP1 GSN CASP8AP2 SYNJ1 CERS3 COL26A1 PMAIP1 IL1R1 CLEC2B WWP1 ANKRD13C ZBTB20 ABCB4 MYOCD MKLN1 KCNN1 TRHDE UBE2W SIK3 IGF2R COL23A1 DPP10 CCN4 EIF2AK2 SON FANCC SIRT5 MYLK LARP1B SDK1 AGR3 MATN2 TRERF1 FABP6 SLC25A31 MRPS21 RHCE MAST3 CRACR2A GNG13 SNX3 AUTS2 EXTL2 SDHC TF SPATA6L ARID4A PLCB4 ZNF652 CALN1 RDX MSRA RNF38 RAI14 CEP162 PSMD11 TMLHE EIF2B4 ANK3 ZFAND2A CEP126 PPP2R2B SACK1F ZKSCAN7 AHR CARD11 TTLL11 CACNA1I ANGEL1 DEAF1 TENM4 TAB2 TSFM CAMK2D DYRK1A TACC1 FGF2 LRPPRC CFAP298 COMMD2 RTCB ATP7A LRCH2 DNER PEBP4 GANC BICRA ZFYVE1 NCOR2 PATJ GRM5 LRFN2 TOX THRAP3 WDR19 RNF10 TNFAIP8 ST18 SLC30A5 BPIFA3 CTHRC1 FBXO32 ZBTB46 TBKBP1 SPTBN4 TVP23C-CDRT4 SEC63 SOS2 BCL6B FRMD4B GLDC SPEF2 APOL2 ACER3 SLC9A2 FNBP4 DGKI PEX5L ZNF346 ITSN2 SLC12A1 CFL2 OPCML USH2A VWA3A PHACTR1 PANK3 MTDH PNLIPRP1 ZNF91 EFHC1 EML5 IFTAP STXBP4 ASXL2 KPNA4 DSN1 ZNF124 SULF2 NLRP11 ANKRD11 NCKAP5 MTMR7 SEMA6A ADNP ARIH1 TNS3 SYNE1 COMMD1 SLC4A4 SPARC

Column: ncomms10131-s10.xlsx-Sup_Data_9-Supplementary_Data_9_Verification_of_SNPs_and_Indels_by_target_region_sequencing_on_51_genes_across_131_tumors
Caption: Supplementary Data 9Verification of SNPs and Indels by target region sequencing on 51 genes across 131 tumors
Genes (36): SMAD2 CHEK2 KDM5B PARP4 APC MET GLI3 CDC27 KRAS TBP APOL1 MRC2 BRAF TMC6 ITIH5 NASP PTPRD EML4 RHPN2 SUSD2 AKT1 TP53 KEAP1 PARP1 ATF7IP CFTR ERBB2 AGGF1 TERT YES1 LRP1B EGFR FLT1 IQGAP3 STK11 RIN3

Column: ncomms10131-s15.xlsx-Sup_Data_14-Unnamed_8
Caption: Supplementary Data 14Somatic copy number alterations identified in 101 lung adenocarcinomas
Genes (36): TP53 SMAD2 MDM2 SETD2 SOX8 ZNF217 AKT1 NKX2-1 CDK4 KEAP1 EGFR CDKN2A TERT MECP2 FSCN1 CEP72 PTPRD CDKN2B MECOM CCND1 IQGAP3 MYC CDK3 CREBBP ITGB8 MCL1 STK11 SOX3 MET KDM5B TBK1 SMARCA4 RAC1 TRIO MGA NFE2L3
